Source: Rummagene, which extracts columns of genes from supplementary tables. Genes are given as human symbols even where the study used another organism, and not in the table's order.

Genes (14): BTC, CXCL2, FGF1, HGF, ICAM3, IGFBP2, IL9, MMP7, MMP9, PECAM1, TIMP1, TNFRSF11A, TNFRSF14, TNFRSF21
Column: 1477-5956-2-9.nxml--Feature
Caption: fell within (W), below (B) or above (A) the linear range of detection. (Tables 5,6,**7**)  Array 3: Averaged LLQs/ULQs in pg/mL obtained from 15 point standard titrationsBTCDR6FGF1FasLFractalkineGRObHCC1HGFHVEMICAM-3IGFBP2IL2RgIL5RaIL-9L-SelectinLeptinMCP4MIP3bMMP7MMP9PECAM1RANKSCF RST2TIMP1TRAIL R4VEGF R2

Paper: PMC544832
